Source: Rummagene, which extracts columns of genes from supplementary tables. Genes are given as human symbols even where the study used another organism, and not in the table's order.

Genes (10): OAS2 ISG15 RSAD2 DDX60 IFIT3 MX1 IFI44L GAPDH IFIT2 IFI44
Column: 12917_2022_Article_3337.nxml--Gene
Caption: The sequences of rabbit MX**1**  Primer information for hub genes detectionMX1ISG15IFIT2RSAD2OAS2IFIT3IFI44IFI44LDDX60GAPDH

Paper: PMC9219159
